Source: Rummagene, which extracts columns of genes from supplementary tables. Genes are given as human symbols even where the study used another organism, and not in the table's order.

Genes (10): JUN NFKBIA CCR2 CEBPB CCR5 CCL5 CSF1R IL1B PTGS2 CD86
Column: v1.xml-Table_3-Target_name

Genes (32): ADIPOQ NOS2 CEBPB PTGS2 CCR2 ABCA1 NFKBIA HRAS RXRA IL1B HCK JAK3 CD83 MMP2 MME CSF3 PDGFRB FTH1 XDH ACTA2 PRKCH MMP1 JUN CSF1R CD86 TBXAS1 PTPN2 CCL5 CCR5 CXCR1 LYZ MAP3K8
Column: Table1.docx-3-Gene_name

Paper: PMC13538885
